Source: Rummagene, which extracts columns of genes from supplementary tables. Genes are given as human symbols even where the study used another organism, and not in the table's order.

Genes (9): TP53, HNF4A, NFE2L2, HDAC2, HDAC1, IL10RA, CFTR, TGFB1, IL4
Column: 41598_2019_41842_MOESM6_ESM.xls-Sheet0-Upstream_Regulator
Caption: PPARG, Essra, IL10RA and Hdac2-deficient enteroids (CFTR, NFE2L2, IL10RA) (Fig. 6B, Supplementary Tables S3, **S4**)  Supplementary Table S4

Genes (134): MAP2K3, HDAC1, CDKN2A, IL1RN, AIRE, IL22, AR, FOXO1, STAT2, RIGI, PLAU, IL6, IL12A, MYD88, NCR2, CORT, DEPTOR, RETN, TNF, NFKB1, TGFB3, DCN, ETS1, IFNA2, MARK2, TLR9, ARHGAP21, STAT1, RAF1, HRG, IL1A, HMGB1, TGFB2, SAMSN1, ADM, JAK2, IGF1, SPI1, MAVS, TGFB1, S100A9, S100A8, IRF3, CEBPB, KRT17, PDGFB, CD40LG, MAP2K4, FGF2, RELA, MIF, CGAS, LEP, NEUROG1, IRF1, NFKBIA, VEGFA, CD14, GDF2, EDN1, DOCK8, SOD1, TLR3, TRADD, TET2, NLRP12, SPP1, TBK1, TLR4, JAK1, CCN1, PTPRJ, SASH1, TLR2, NKX2-3, PIK3R1, CHUK, CSF2, AGT, IFNA4, IRF7, NEK7, HTT, TLR5, PTCH1, EHF, HNF1A, IL6R, TICAM1, EGF, CAV1, KITLG, SP1, TLR7, IFNAR1, EP300, F2, HNF1B, IKBKG, TNFSF11, SOX4, CEBPA, PRKCD, IKBKB, ZBP1, IL1B, SOCS1, KLF2, CREBBP, IFI16, RORA, IFNG, BRD4, ZFP36, PTGER4, CEBPD, IRF5, CD40, SCD, IL2, IFNB1, IL27, ADAMTS12, NR1I2, IFNAR2, IL17A, ALOX15, LCN2, MAPK14, DNASE2, APP, STING1, BCL6, PTGER1
Column: 41598_2019_41842_MOESM4_ESM.xls-Sheet0-Upstream_Regulator
Caption: common top upstream regulator, as determined by IPA analysis (Fig. 5B, Supplementary Tables S1, **S2**)  Supplementary Table S2

Genes (14): HRAS, PNPLA2, HIF1A, CSF2, SCP2, IL10RA, PPARGC1A, PPARA, CXCL12, CD28, PPARG, TP63, HNF4A, CFTR
Column: 41598_2019_41842_MOESM5_ESM.xls-Sheet0-Upstream_Regulator
Caption: CFTR, PPARG, Essra, IL10RA and Hdac2-deficient enteroids (CFTR, NFE2L2, IL10RA) (Fig. 6B, Supplementary Tables **S3**)  Supplementary Table S3

Genes (75): TBK1, TLR4, IL1A, MAPK14, PLAU, PIK3R1, SOCS1, TNFSF11, TLR2, NKX2-3, IKBKG, ASXL1, TNF, ASXL2, CSF2, NEUROD1, IGF1R, TLR3, ROCK2, EDN1, APP, STAT1, AR, IKBKB, OLR1, HTT, SP1, CD14, AREG, CDX2, ALDH1A2, STING1, IFNG, IL10, OSM, NEUROG1, CLEC1B, LEP, CD40, DOCK8, IL12A, FOXA2, NFKBIA, PTPRJ, PTGER4, MEF2C, RIGI, TICAM1, JAK1, HNF4A, SOD1, PBX3, MYOCD, NKX2-1, IRF3, ZFP36, F3, CHUK, CREBBP, CDX1, IFNB1, ACOX1, TCF4, PTCH1, ARHGAP21, LCN2, IL18, GDF2, IRF7, F2, HNF1A, FOXA1, RELA, TRADD, SPI1
Column: 41598_2019_41842_MOESM3_ESM.xls-Sheet0-Upstream_Regulator
Caption: a common top upstream regulator, as determined by IPA analysis (Fig. 5B, Supplementary Tables **S1**)  Supplementary Table S1

Paper: PMC6441098
